Paper: PMC10659471
Gene lists read by software from the paper's tables and supplementary files (Rummagene). Names were converted to human gene symbols, whatever the organism studied; row order is not kept.

Column: nihpp-2023.11.10.23298351v1.nxml--Protein_ID
Caption: we relaxed the significance threshold to 20% FDR q-value, we identified 19 additional proteins. (**Table 1**)  Protein quantitative trait loci identified for secreted aortic smooth muscle cell proteinsMMP1LAMC2LTBP1ITGBL1NPC2ITIH2HSPB6ITGAVCST3LAMA5FBLN2FSTL1HAPLN1ECM2LAMA2CTSBLOXL3LGALS3BPHSP90AB1COL13A1
Genes (20): NPC2, LOXL3, HAPLN1, LGALS3BP, ITGBL1, LAMA5, COL13A1, FSTL1, ECM2, CTSB, CST3, LTBP1, LAMC2, LAMA2, ITIH2, HSPB6, FBLN2, MMP1, ITGAV, HSP90AB1
